Source: Rummagene, which extracts columns of genes from supplementary tables. Genes are given as human symbols even where the study used another organism, and not in the table's order.

Genes (27): KRT6B, FOXA1, XBP1, KRT17, KRT5, PPARG, KRT6A, ERBB3, CD44, KRT14, FABP4, KRT20, KRT19, CD24, GATA3, KRT18, ERBB2, CYP2J2, KRT16, TP63, CDH3, FGFR3, KRT1, GPX2, KRT6C, KRT7, KRT8
Column: pone.0207877.s032.docx-0-Genes
Caption: genes along with the catalog number of the primers are listed in supplemental material (**S2 Table**)  List of genes identified with basal and luminal type of muscle invasive bladder cancer (MIBC).(DOCX)  Click here for additional data file

Paper: PMC6294394
